Gene lists read by software from the paper's tables and supplementary files (Rummagene). Names were converted to human gene symbols, whatever the organism studied; row order is not kept.

Genes (13): UBC, MYH7, MYH2, PKM, MYH1, FLNC, BIN1, PYGM, MYBPC1, ATP2A1, KLHL41, TTN, NEB
Column: vaccines-09-00734.nxml--Gene
Caption: but excluded those with CDSs with fewer than 300 codons. The remaining 26 genes (**Table 2**)  Usage of CGC and CGG codons in the most highly expressed genes in skeletal muscles. Only those CDSs with the number of codons (Ncodon) greater than 300 were includedDESANKRD2ENO3ALDOAPDK4CKMACTA1YBX3PDLIM3FHL1GAPDHTPM2MYOZ1

Genes (13): MYOZ1, GAPDH, ACTA1, TPM2, FHL1, YBX3, ALDOA, PDLIM3, ENO3, DES, CKM, PDK4, ANKRD2
Column: vaccines-09-00734.nxml--Gene_1

Paper: PMC8310186
